Paper: PMC13669344 (part 9 of 11)
Gene lists read by software from the paper's tables and supplementary files (Rummagene). Names were converted to human gene symbols, whatever the organism studied; row order is not kept.

Column: 41467_2026_76814_MOESM4_ESM.xlsx-TREM2_macrophage_gene_signa-Unnamed_4
Genes (494): ABCA1, ABCG1, ABHD12, ACER3, ACP5, ACVRL1, ADAM15, ADAM8, ADGRE1, AIF1, AK6, AKR1A1, ALCAM, ALDH2, ALDOA, ALOX5AP, ANAPC11, ANAPC13, ANGPTL2, ANPEP, ANXA1, ANXA3, ANXA4, ANXA5, AP1S1, AP2M1, APBB2, APLP2, APOBEC1, APOBR, APOE, APP, APRT, ARF1, ARHGDIA, ARL11, ARPC1B, ARPC2, ARRB2, ASAH1, ATF3, ATF6B, ATOX1, ATP13A2, ATP1A1, ATP5IF1, ATP6AP1, ATP6AP2, ATP6V0B, ATP6V0D1, ATP6V0E1, ATP6V1C1, ATP6V1F, ATP6V1G1, AXL, BAG1, BASP1, BAX, BLNK, BLVRA, BLVRB, BRI3, BRK1, BSG, C1D, C1QA, C1QB, C1QC, C1orf54, C3AR1, C5AR1, CADM1, CALM3, CALR, CAMK1, CAPG, CAPNS1, CAPZA2, CARD19, CD14, CD300A, CD300LB, CD302, CD36, CD48, CD72, CD81, CD9, CDC42, CDK6, CEBPA, CKB, CLEC12A, CLEC4C, CLEC4D, CLEC5A, CLIC1, CLIC4, CLN8, CLPTM1L, CMTM3, CNDP2, COMMD1, COTL1, COX5A, COX7A2, COXFA4L3, CPD, CPQ, CREG1, CRELD2, CRLF2, CSF1R, CSF2RA, CSF2RB, CST3, CSTB, CTSA, CTSB, CTSC, CTSD, CTSH, CTSS, CTSZ, CTTNBP2NL, CUEDC2, CUX1, CX3CR1, CXCL16, CYB5R3, CYBA, CYBB, CYFIP1, CYTH4, DAB2, DAGLB, DBI, DCAKD, DDOST, DEGS1, DHRS1, DHRS3, DNAJB11, DNASE1L1, DNASE2, DNMT3A, DOK3, DPEP2, DPYSL2, DSTN, DTNBP1, DUSP1, DYNLL2, DYNLT3, ECM1, EFHD2, EHD4, EIF4EBP1, ELOVL1, EMC2, EMC7, EMP1, EMP3, EPN1, ERP29, ERP44, ESD, EVI2A, F11R, FABP5, FCER1G, FCGR2C, FCGR3B, FCRL4, FES, FKBP1A, FKBP2, FN1, FUCA1, FUCA2, GABARAP, GADD45G, GAPDH, GATM, GBA1, GCLM, GCSH, GDE1, GGH, GLIPR1, GLMP, GLTP, GNA12, GNAS, GNGT2, GNS, GPNMB, GPR137B, GPX1, GPX4, GRN, GSN, GSTM1, GSTO1, GUSB, HAVCR2, HCK, HEBP1, HEXA, HEXB, HGSNAT, HINT1, HMGCL, HPGDS, HSBP1, HSD17B4, HSP90B1, HSPA5, IGF1, IGSF8, IL10RB, IQGAP1, IRF5, IRF8, ITGAX, ITGB5, ITM2C, KCNK13, KCNN4, LAMP1, LAMTOR1, LAMTOR3, LAMTOR4, LAMTOR5, LAT2, LCP1, LEPROT, LGALS1, LGALS3, LGMN, LHFPL2, LILRB4, LIPA, LMAN1, LMNA, LMO2, LRP1, LRPAP1, LRRC25, LTBR, LY86, LY96, LYZ, M6PR, MAFB, MAP1LC3A, MAPK3, MCEE, MCFD2, METRNL, MFSD1, MFSD11, MFSD12, MGST3, MILR1, MMP12, MMP14, MPEG1, MRPL42, MRPL51, MRPL52, MRPS18B, MS4A6E, MS4A7, MT2A, MTMR10, MVP, MYADM, MYDGF, MYLIP, MYO1E, MYOF, NAA50, NAGLU, NCEH1, NCF1, NCF2, NCF4, NDRG1, NDUFA1, NDUFA12, NDUFA2, NDUFB8, NDUFC1, NDUFC2, NECAP2, NEDD8, NENF, NES, NMT1, NOSTRIN, NPC2, NPTN, NRP1, NUCB1, NUCB2, NUDT9, OLFML3, P2RX4, P2RY6, PACSIN2, PARVB, PCMT1, PDGFA, PDGFB, PDIA3, PDIA6, PDLIM4, PDLIM7, PEA15, PEDS1, PGAM1, PGAP2, PGD, PITPNA, PKIB, PKM, PLA2G15, PLA2G7, PLBD2, PLD3, PLEKHB2, PLEKHO1, PLIN2, PLIN3, PLP2, PLTP, PMP22, PNP, PON2, PPFIA4, PPT1, PRDX1, PRDX4, PRKCD, PSAP, PSMB5, PSMB6, PSMD1, PSMD6, PSMD8, PTPN6, PTRHD1, RAB10, RAB1A, RAB3IL1, RAB7B, RABAC1, RAC1, RALB, RASSF3, RCAN1, REEP5, RENBP, REXO2, RGS1, RGS10, RHOC, RNF13, RNH1, ROMO1, RPN1, RPS27L, RRBP1, RSU1, RTN4, S100A1, SAP30, SAT1, SCARB2, SCOC, SCPEP1, SDC3, SDC4, SDCBP, SDF2L1, SDHB, SERPINB6, SERPINE1, SGK1, SGPL1, SH2D1B, SH3BGRL, SH3GLB1, SIGMAR1, SIRPA, SKAP2, SLAMF7, SLAMF9, SLC11A1, SLC15A3, SLC25A11, SLC27A1, SLC29A1, SLC35B1, SLC35E4, SLC37A2, SLC48A1, SLC66A3, SLC6A6, SLC7A7, SLIRP, SMIM14, SMIM7, SNAPC5, SNX3, SNX5, SOCS3, SPCS1, SPI1, SPP1, SPR, SPSB2, SPTSSA, SQSTM1, SSR4, STX3, STX4, SYNGR1, TALDO1, TBCB, TCIRG1, TF, TGFBI, TGFBR1, TIMP2, TIPE2, TMBIM1, TMBIM4, TMED10, TMED3, TMED9, TMEM106A, TMEM109, TMEM119, TMEM141, TMEM14C, TMEM256, TMEM37, TMEM86A, TMX4, TNFAIP2, TNFSF12, TNFSF13B, TPD52, TPI1, TPM4, TPP1, TPPP3, TRAPPC2L, TREM2, TRIM35, TRIM47, TSPAN17, TSPAN31, TSPAN4, TSPO, TUBA1C, TUBB2A, TUBB6, TXN, TXNDC17, TYROBP, UAP1L1, UBL5, UCP2, UFSP2, UNC93B1, UQCR11, UQCRB, USF2, VAMP3, VAMP8, VAT1, VDAC1, VIM, VPS29, VTI1B, XBP1, YBX1, YWHAE, YWHAH, ZEB2, ZMYND15

Column: 41467_2026_76814_MOESM4_ESM.xlsx-TREM2_macrophage_gene_signa-Unnamed_5
Genes (135): ABCA1, ABCG1, ACP2, ACP5, ACTN1, AGAP3, ALCAM, ALDOA, ANPEP, ANXA2, ANXA4, ANXA5, APOC1, APOE, ARHGEF10L, ARL6IP1, ATP6AP2, ATP6V1F, BCAT1, CALM1, CAPG, CARD19, CCDC88A, CCR1, CD109, CD151, CD276, CD44, CD82, CD9, COL6A1, COL6A2, CORO1C, CRIP1, CSTB, CTSB, CTSD, CTSZ, CYP27A1, DSTN, EMP1, EMP3, ENG, ENO1, FABP5, FAM107B, FAM20C, FBP1, FLNA, FLNB, FN1, FTL, GALM, GGA1, GLA, GNAS, GPI, GPNMB, GSN, GSTO1, HSD3B7, HSPB1, HSPD1, HTRA1, IL4I1, ITGB5, LAPTM5, LDHA, LGALS1, LGALS3, LHFPL2, LILRB4, LMNA, MAPK13, MARCO, MATK, MGLL, MITF, MMP9, MPP1, MYO1E, MYOF, NCEH1, NELL1, NME1, NPC2, NR1H3, NTAN1, PAPSS1, PDXK, PHLDA1, PI4K2A, PKM, PLAU, PLD3, PLEC, PLIN2, PLOD1, PLTP, PPP1R14B, PRDX1, RAB13, RALA, RGCC, RGS1, RNASE1, S100A10, S100A11, S100A6, SCD, SDC2, SLC16A3, SLC18A1, SLC1A3, SLC38A6, SLC39A8, SLC43A3, SLC75A1, SOX4, SPARC, SPP1, TAGLN2, TGFBR1, TNS1, TNS3, TPM4, TREM2, TUBA1C, TUBB2A, TUBB6, TXN, VDAC1, VIM, YWHAG, ZNF395

Column: 41467_2026_76814_MOESM4_ESM.xlsx-TREM2_macrophage_gene_signa-Unnamed_6
Genes (69): ADAM15, B2M, C1QA, C1QB, C1QC, CCL3, CD14, CD34, CD37, CD72, CD81, CD83, CD86, CRLF2, CSF1R, CST3, CTSD, CTSF, CTSH, CTSS, CTSZ, CX3CR1, ECSCR, F11R, HERPUD1, HEXB, HLA-DMA, HPGD, IER5, ITGB2, ITM2B, JUNB, JUND, LACC1, LAG3, LAPTM4A, LDHB, LEPROT, LGALS3BP, LGMN, LY86, NFKBIA, NTPCR, ORAI1, P2RY6, PDGFB, PLA2G15, PLD3, PLD4, PNRC1, POU2F2, RHOH, SARAF, SLAMF9, SLC29A3, SPARC, SRSF5, SUSD3, TIPE2, TLR2, TMED3, TMEM37, TMEM50A, TMEM59, TREM2, TSPAN3, VSIR, ZFHX3, ZFP36

Column: 41467_2026_76814_MOESM4_ESM.xlsx-TREM2_macrophage_gene_signa-Unnamed_7
Genes (364): ACTB, ACTG1, AIF1, AKR1A1, ALDH2, ALDOA, ANAPC13, ANKH, ANXA2, ANXA3, ANXA5, AP2S1, APOC1, APOE, APRT, ARHGDIA, ARPC1B, ARPC2, ARPC3, ATOX1, ATP5F1A, ATP5F1B, ATP5F1C, ATP5F1D, ATP5F1E, ATP5IF1, ATP5ME, ATP5MF, ATP5MGL, ATP5PD, ATP5PF, ATP6V1F, ATP6V1G1, ATXN10, BAG1, BCL2A1, BOLA2, BRI3, BRK1, BSG, BST2, BTF3, C19orf53, C1QA, C1QB, C1QBP, C1QC, CALM1, CALM3, CALR, CAPG, CAPNS1, CAPZB, CCL23, CCT5, CD52, CD72, CD9, CDC42, CFL1, CHCHD2, CHMP4B, CKB, CLTA, COPE, COTL1, COX17, COX4I1, COX5A, COX5B, COX6A1, COX6B1, COX6C, COX7A2, COX7A2L, COX7B, COX7C, COX8A, COXFA4, CREG1, CST7, CSTB, CTSA, CTSB, CTSD, CTSZ, CUEDC2, DAD1, DAP, DDOST, DPP7, DYNLRB1, ECHS1, EDF1, EEF1B2, EEF1G, EEF2, EIF2S2, EIF3E, EIF3F, EIF3H, EIF3I, EIF4A1, EIF5A, ELOB, ENO1, ERGIC3, ETFB, FABP3, FABP5, FAM162A, FAU, FCER1G, FCRL4, FIS1, FKBP2, FN1, FTH1, FTL, FUCA1, FUNDC2, GABARAP, GAPDH, GAS6, GDE1, GLMP, GNAS, GNG12, GNGT2, GPI, GPX4, GRN, GSTO1, GUSB, HCFC1R1, HEXA, HIGD2A, HINT1, HMGN1, HPRT1, HSBP1, HSD17B10, HSP90AB1, HSPA8, IGF1, LAMP1, LAMTOR1, LAMTOR2, LAMTOR4, LDHA, LDHB, LGALS1, LRPAP1, MED28, MIEN1, MIF, MPC1, MPEG1, MRFAP1, MRPL34, MRPL42, MRPL52, MRPL54, MRPS21, MRPS33, MT2A, MYDGF, MYL12B, NAA38, NACA, NAGLU, NCBP2AS2, NDUFA1, NDUFA11, NDUFA12, NDUFA13, NDUFA2, NDUFA3, NDUFA5, NDUFA6, NDUFA7, NDUFB11, NDUFB2, NDUFB4, NDUFB5, NDUFB6, NDUFB7, NDUFB8, NDUFC1, NDUFC2, NDUFS3, NDUFS5, NDUFS6, NDUFS8, NDUFV3, NEDD8, NENF, NICOL1, NME1, NPC2, NPL, NPM1, NSA2, OAZ1, OST4, PARK7, PDIA6, PFDN5, PFKL, PFN1, PGAM1, PGK1, PGLS, PKM, PLD3, PLEK, PLIN2, POLR1D, POMP, PPIA, PPIB, PPP1R14B, PRDX1, PRDX2, PRDX4, PRDX5, PSAT1, PSMB1, PSMB3, PSMB5, PSMB6, PSMD2, PSMD8, RACK1, RHOA, RHOC, RNF7, ROMO1, RPL10A, RPL11, RPL13, RPL15, RPL17, RPL18, RPL18A, RPL19, RPL22, RPL22L1, RPL23, RPL23A, RPL24, RPL26, RPL27, RPL28, RPL29, RPL3, RPL30, RPL32, RPL34, RPL35, RPL35A, RPL36, RPL36A, RPL37, RPL37A, RPL38, RPL39, RPL5, RPL6, RPL7, RPL8, RPLP0, RPLP1, RPLP2, RPN2, RPS11, RPS13, RPS14, RPS15, RPS15A, RPS16, RPS19, RPS2, RPS20, RPS21, RPS23, RPS24, RPS25, RPS27A, RPS27L, RPS28, RPS29, RPS3A, RPS4X, RPS5, RPS6, RPS7, RPS9, RTRAF, S100A13, SARS1, SCD, SDF2L1, SELENOF, SERP1, SERPINE2, SH3BGRL3, SH3GLB1, SIN3B, SLC16A3, SLC25A4, SLC25A5, SMDT1, SNRPD2, SNRPG, SNX3, SPCS1, SPCS2, SPP1, SRP14, SSR4, ST13, STMP1, SWI5, SYCP3, SYNGR1, TBCA, TBCB, TCEAL9, TIMM13, TIMM8B, TIMP2, TMA7, TMED3, TMEM160, TMEM256, TMEM258, TMSB4X, TOMM22, TOMM7, TPD52, TPI1, TPT1, TRAPPC2L, TREM2, TSPO, TXNDC17, TYROBP, UAP1L1, UBA52, UBE2L3, UBL5, UCP2, UQCC2, UQCR10, UQCR11, UQCRB, UQCRH, UQCRQ, VDAC2, VKORC1, VPS29, YBX1, YWHAE

Column: 41467_2026_76814_MOESM4_ESM.xlsx-TREM2_macrophage_gene_signa-Unnamed_8
Genes (82): AHNAK, ANXA5, APOE, BRI3, CD74, CRIP1, CSTB, CTSB, CYBA, CYBB, EMP3, FABP5, FAU, FTH1, FTL, GABARAP, GPNMB, IQGAP1, LGALS1, LGALS3, LYZ, MS4A6E, MS4A7, MSRB1, MT-ATP6, MT-CO1, MT-CO2, MT-CO3, MT-ND1, NACA, NPC2, PLA2G7, PLIN2, PRDX1, PSAP, RACK1, RPL13, RPL17, RPL18, RPL19, RPL22, RPL23, RPL24, RPL26, RPL28, RPL30, RPL32, RPL34, RPL35A, RPL36, RPL37A, RPL38, RPL39, RPL5, RPL6, RPL7, RPL8, RPLP0, RPLP2, RPS13, RPS14, RPS15, RPS16, RPS19, RPS20, RPS21, RPS23, RPS24, RPS25, RPS28, RPS29, RPS3A, RPS4X, RPS5, RPS9, SH3BGRL3, SMPDL3A, SPP1, TGFBI, TPT1, TXN, VIM

Column: 41467_2026_76814_MOESM4_ESM.xlsx-TREM2_macrophage_gene_signa-Unnamed_9
Genes (268): ABCA1, ABCC5, ABCD2, ABCG1, ACACA, ACIN1, ADAMTS1, ADCY7, AGO3, ALKBH1, ANKH, ANKRD11, ANKRD12, ANKRD17, APBB1IP, APBB2, APLP2, APOBEC1, APOC1, APOE, ARGLU1, ARHGAP17, ARHGAP24, ARHGAP25, ARHGAP30, ASAP1, ASH1L, ASPH, ASXL2, ATF3, ATP2B1, ATP2C1, ATP6V0A1, ATP6V0B, ATP6V1B2, ATRX, AXL, BAIAP2L2, BHLHE41, C3AR1, C6orf62, CACNA1A, CACNA1D, CADM1, CALR, CAMK1, CANX, CCAR1, CCL23, CCL3, CCL4, CCNL1, CCNT1, CCNT2, CD180, CD83, CD84, CD9, CDK14, CDK6, CELF1, CH25H, CHD4, CHD7, CHKA, CHST1, CHST2, CLIP1, COLGALT1, CPD, CPEB2, CPSF6, CSF1, CSF2RA, CTSA, CTSB, CTSD, CUX1, CX3CR1, CYTH4, DAB2, DDX17, DDX50, DENND4A, DGKD, DGKZ, DHX9, DNAJB14, DNASE2, DNMT3A, DOCK2, DPP8, DPY19L4, DST, EIF3A, EIF4A2, EIF4G1, ELK3, EPB41L2, EXOSC2, EYA4, FAM20C, FRRS1, FUBP1, FUS, FYB1, GAS6, GCNT2, GIT2, GLS, GOLGA4, GOLGB1, GPR65, GRN, GSK3B, GUSB, HIF1A, HIVEP3, HNRNPUL1, HPGDS, HSP90B1, HSPA5, ID2, IFFO1, IGF1, IL4I1, IL6ST, INTS6L, IRF8, ITPKB, ITPRIPL2, JMJD1C, KCNJ2, KDM2A, KIAA1217, KLHL24, KRIT1, LARP1, LGALS3BP, LMO2, LRP1, LUC7L2, LY86, LY9, MACF1, MAFG, MAN2A2, MAP4K4, MBNL1, MEF2A, MEF2C, MERTK, MFSD12, MITF, MPEG1, MTDH, MYLIP, MYO1E, NAV3, NCEH1, NFIC, NFKB1, NIPBL, NKTR, NRP1, NRP2, NSD2, NUFIP2, P2RX4, PABPN1, PDGFA, PDGFB, PDIA3, PDS5A, PEAK1, PHIP, PLEK, PLEKHA1, PLEKHM2, PLXDC2, PNISR, PNN, POU2F2, PPT1, PRPF38B, PRRC2C, PRUNE2, PSAT1, PTBP3, PTPRA, QKI, R3HDM1, RAI14, RANBP2, RAP2B, RASGRP3, RBM25, RBM39, RGS1, RLF, RNF149, RRBP1, RSRC2, RUNX1, SAFB2, SAT1, SBNO2, SCOC, SCPEP1, SERPINE2, SETD5, SFT2D1, SGK1, SIRPA, SLC12A2, SLC15A3, SLC38A1, SLC38A6, SLC3A2, SMAD7, SNX24, SOAT1, SOWAHC, SPARC, SPECC1, SRRM1, SRSF10, SRSF11, SRSF2, STX16, TAF1D, TBXAS1, TCF4, TECPR1, TET2, TFE3, TGFBR2, THOC2, TLR2, TM9SF3, TMCC3, TMEM245, TMEM87B, TNS3, TPP1, TRA2A, TRA2B, TRPM2, TSC22D2, TTC14, UBAP2L, UBE3A, UBN2, USP12, USP2, VMP1, VPS13C, WDFY1, WDR26, WLS, WNK1, WSB1, XYLT1, ZEB2, ZFP91, ZMYND8, ZNF292, ZNRF2

Column: 41467_2026_76814_MOESM4_ESM.xlsx-TREM2_macrophage_gene_signa-Unnamed_10
Genes (114): ABCA9, ADGRE1, AIF1, APOE, ASAH1, AXL, BLVRB, BST2, C1QA, C1QB, C1QC, C3AR1, C4B, CAMK1, CCL2, CCL23, CCL24, CCL7, CCL8, CCR2, CCR5, CD72, CD74, CD81, CD83, CEBPA, CFP, CIITA, CITED2, CKB, CLEC10A, CLEC12A, CLEC4C, CSF1R, CTSC, CTSH, CX3CR1, CXCL16, DAB2, DHRS3, EGR1, EHD4, F13A1, FCGR2B, FCGR2C, FCRL4, FOLR2, FRMD4B, FXYD2, GAS6, GAS7, GATM, GLUL, GNA12, GRN, HEXA, HEXB, HLA-DMA, HLA-DMB, HLA-DQB1, HPGD, HPGDS, HSPA1A, IFI16, IGF1, IGFBP4, ITM2B, JUN, LGALS3BP, LGMN, LIFR, LMO2, LY86, LYVE1, MAF, MAFB, MEF2C, MRC1, MS4A6E, MS4A7, MT2A, NRP1, NTPCR, P2RY6, PEA15, PEPD, PID1, PLD4, PLTP, PMP22, RAB3IL1, RAB7B, RGS10, RNASE4, SDC3, SDC4, SELENOP, SERINC3, SLAMF9, SLCO2B1, SNX5, STAB1, TBXAS1, TF, TIMP2, TMEM106A, TMEM176A, TMEM176B, TMEM37, TREM2, UNC93B1, VCAM1, WWP1, ZFHX3

Column: 41467_2026_76814_MOESM4_ESM.xlsx-TREM2_macrophage_gene_signa-Unnamed_11
Genes (144): ABCA1, ABCG1, ACP5, AKR1A1, AMDHD2, ANPEP, ANXA1, ANXA4, ANXA5, APH1B, APOBEC1, APOE, APRT, ATP6V0D2, ATP6V0E1, ATP6V1A, ATP6V1B2, ATP6V1C1, ATP6V1G1, BAX, BRI3, C3AR1, CALR, CANX, CAPG, CCL2, CCL23, CCL7, CD300A, CD300C, CD93, CEBPA, CHIA, CLEC6A, CNDP2, CREG1, CSTB, CTSA, CTSB, CTSD, CTSH, CTSK, CTSS, CTSZ, DHRS3, DNMT3A, DTNBP1, EEPD1, EIF4A1, EMP1, ESD, F10, F7, FABP4, FABP5, FAM20C, FBXO32, FKBP2, FTH1, FTL, GDF15, GNGT2, GOT1, GPNMB, GPR137B, GRN, GUSB, HEBP1, HEXA, HILPDA, HMOX1, HSP90B1, IFRD1, IL1RN, IL7R, LAMP1, LAT2, LGALS1, LGALS3, LGMN, LHFPL2, LIPA, LMNA, LRP1, LY9, LYZ, MAFB, MANF, MCFD2, MDFIC, MFSD12, MIF, MMP12, MMP14, MPEG1, MS4A6E, MS4A7, MSR1, MYOF, NCEH1, NME1, NPC1, NPC2, NR1H3, P2RX4, PDIA6, PGAM1, PLD3, PLIN2, PRDX1, PSAP, PSMB6, PSMD8, RAB7B, RENBP, RGS1, RILPL2, RNH1, SCPEP1, SDCBP, SDF2L1, SEC61G, SGK1, SLAMF7, SLC3A2, SOAT1, SPP1, SYNGR1, TCIRG1, THBS1, TMEM106A, TMEM256, TMEM65, TMEM86A, TNFSF12, TPI1, TREM2, UAP1L1, UQCRB, VAT1, VDAC2, VEGFA, VIM, VPS29

Column: 41467_2026_76814_MOESM4_ESM.xlsx-TREM2_macrophage_gene_signa-Unnamed_12
Genes (242): ABCA1, ABCA9, ABHD12, ADAM15, ADGRE1, AGTRAP, AHNAK, AIF1, AKR1A1, ALDH2, ALDH7A1, ALOX5, ANG, AOAH, AP1B1, AP2A2, AP2M1, AP2S1, APLP2, APOE, APP, ASAH1, ATP13A2, ATP5IF1, BIN1, BLTP2, BLVRB, BST2, C1QA, C1QB, C1QC, C3AR1, C4B, C5AR1, CAMK1, CCL2, CCL23, CCL24, CCL7, CCL8, CCR5, CD163, CD302, CD36, CD38, CD81, CELA1, CENPB, CFB, CFP, CHP2, CLEC10A, CLEC4C, CLEC4M, CLTA, CLTC, CMKLR1, CMTM3, CNDP2, COMT, CP, CRIP1, CSF1R, CTNND1, CTSA, CTSB, CTSC, CTSH, DAB2, DDX60, DHRS3, DOK2, DSE, DSTN, DUSP6, ECM1, EDNRB, EID1, EMP1, EMP3, EPHX1, EPS15, EPS8, ETV1, EVI2A, F13A1, FCGR2B, FCGR2C, FEZ2, FGFR1, FKBP1A, FOLR2, FRMD4B, FXYD2, GAS6, GAS7, GLTP, GLUL, GNA12, GNS, GRN, HACD4, HEXA, HMOX1, HMOX2, HPGD, HPGDS, HPRT1, HSBP1, IDH2, IFI16, IFITM3, IGFBP4, ITM2B, JUN, KLF4, LAMP1, LAPTM4A, LGALS1, LGALS3BP, LGMN, LIFR, LMO2, LRP6, LY6E, LY86, LY96, LYL1, LYVE1, LYZ, MAF, MAFB, MAN1A1, MAN1C1, MEF2C, MERTK, MFSD11, MPP1, MRC1, MS4A6E, MS4A7, MT2A, MTSS1, MYO5A, NECAP2, NFXL1, NINJ1, NPL, NRP1, NRP2, NRROS, NTPCR, OPHN1, P2RY12, P2RY6, PDGFC, PEA15, PEPD, PID1, PLA2G15, PLD4, PLEKHG5, PLOD1, PLTP, PMP22, PRDX4, PROS1, PRUNE2, PTPN18, QKI, RAB11FIP5, RAB3IL1, RAC3, RBPJ, REPS2, RETNLB, RGL1, RGS10, RIN2, RNASE4, RNASEL, RNASET2, RNF130, RNF150, S100A1, S1PR1, SBF2, SCAMP2, SCPEP1, SDC3, SELENBP1, SELENOP, SEMA4A, SERINC3, SERPINB8, SESN1, SGPP1, SH3BGRL, SIGLEC1, SLC29A1, SLC48A1, SLC9A9, SLCO2B1, SMAGP, SNX2, SNX3, SNX5, SNX6, SNX8, SPRED1, STAB1, STARD8, SULF2, TBXAS1, TCF4, TCN2, TF, TGFBR2, TIMP2, TIPE2, TMEM106A, TMEM141, TMEM176B, TMEM256, TMEM37, TMEM86A, TNFSF12, TNS1, TPP1, TREM2, TRIM47, TRMT1, TSLP, TSPAN3, TSPAN4, TUBA1B, TXNIP, UNC93B1, WWP1, ZCCHC24, ZEB2, ZFHX3

Column: 41467_2026_76814_MOESM4_ESM.xlsx-TREM2_macrophage_gene_signa-Unnamed_13
Genes (128): ADGRE1, AIF1, AKR1A1, ANXA3, ANXA5, APRT, ATOX1, ATP5IF1, AXL, BASP1, BCL2A1, BLNK, BST2, C1QA, C1QB, C1QC, C3AR1, CAMK1, CAPG, CCL2, CCL7, CCL8, CCND1, CD14, CD72, CD81, CD83, CD86, CD9, CDK6, CDKN1A, CEBPA, CH25H, CITED2, CKB, CLEC12A, CLIC1, CLIC4, COL14A1, COXFA4L3, CPD, CREB5, CTSA, CTSC, CTSH, CTSS, CTSZ, CTTNBP2NL, CX3CR1, CXCL16, DPYSL2, F11R, FCRL4, GATM, GLIPR1, GRN, GUSB, HEXA, HEXB, HMGN1, HPGDS, HSPA1A, IFIT3, IGF1, IRF7, ITGAX, ITGB5, KCNN4, LACC1, LAT2, LGMN, LMNA, LMO2, LY86, MAFB, METRNL, MGST3, MMP12, MNDA, MS4A6E, MS4A7, MT2A, NES, NMT1, NTPCR, OLFML3, P2RY6, PDGFA, PDGFB, PDLIM7, PEA15, PHF11, PHLDA1, PLP2, PMEPA1, PMP22, PNP, PPIA, PRDX1, PRDX4, RAB7B, RGS1, RGS10, RHOC, RTN4, SCIMP, SDC4, SELENOW, SH3PXD2B, SLAMF9, SPP1, STAB1, STMN1, SVBP, TANC2, TGFBR1, TNFSF9, TREM2, TRIM47, TSPO, TUBA1B, TUBB, UCP2, VDAC2, VIM, YWHAH, ZFHX3, ZMYND15

Column: 41467_2026_76814_MOESM4_ESM.xlsx-TREM2_macrophage_gene_signa-Unnamed_14
Genes (195): ABCA1, ACTB, ACTR2, AIF1, AKR1A1, ALDH2, ALOX5AP, APOE, APRT, ARHGDIB, ARL4C, ARL6IP1, ARPC1B, ARPC2, ARPC3, ARPC4, ARPC5, ATOX1, ATP2B1, ATP6V0B, ATP6V0E1, ATP6V1A, ATP6V1F, ATP6V1G1, B2M, BASP1, BAX, BCL2A1, BLVRB, BRI3, BTG1, C1QA, C1QB, C1QC, C6orf62, CALM1, CAPG, CAPZA2, CAPZB, CARD19, CCL23, CCL4, CCL7, CCRL2, CD14, CD44, CD52, CD53, CD74, CD83, CDC42, CDK2AP2, CDKN1A, CEBPB, CLEC4C, CLEC4D, CLEC4E, CLEC6A, CLTA, CLTC, CMTM7, CORO1A, COTL1, COX5A, CREG1, CSF1R, CST3, CSTB, CTSA, CTSB, CTSC, CTSD, CTSH, CTSS, CTSZ, CXCL16, CXCR4, CYBA, DAB2, DAZAP2, DUSP1, DUSP5, EFHD2, EHD1, EIF4E, EMP3, ESD, FABP5, FCER1G, FCGR2B, FCGR2C, FTH1, FTL, FURIN, GDI2, GM2A, GMFG, GNA13, GNGT2, GPX1, GRN, H3-5, HEBP1, HEXA, HILPDA, HLA-DQB1, HMOX1, ID2, IER3, IL1B, IL1RN, IQGAP1, ITM2B, JUNB, KCTD12, LAMP1, LAPTM5, LCP1, LGALS3, LGMN, LST1, LYZ, MAF, MAFB, MCL1, METRNL, MPEG1, MS4A6E, MS4A7, MSRB1, NDUFB8, NFE2L2, NFKBIA, NINJ1, NLRP3, NPC2, OSTF1, PFN1, PICALM, PIM1, PITPNA, PKM, PLAUR, PLEK, PLIN2, PRDX1, PRDX5, PSAP, PSMB8, PTGS2, PTPN18, RAB5C, RAB7A, RAP1B, RGS10, RILPL2, RNF149, RPS29, S100A4, SAT1, SDC4, SDCBP, SH3BGRL3, SIRPA, SLC3A2, SLC48A1, SLC6A6, SLFN12, SNX3, SNX5, SPI1, SPP1, SQSTM1, SRGN, SYNGR1, TALDO1, TGFB1, TGFBI, TGIF1, THBS1, TMSB4X, TNF, TNFAIP2, TNFAIP3, TPD52, TRAPPC2L, TREM2, TSPO, TYROBP, UBL5, UCP2, UNC93B1, ZEB2, ZFP36, ZFP36L2

Column: 41467_2026_76814_MOESM4_ESM.xlsx-TREM2_macrophage_gene_signa-Unnamed_15
Genes (106): ACTB, ACTR2, ADGRE1, AIF1, ALOX5AP, APOE, ARHGAP15, ATF3, ATP13A2, ATP6V0C, B2M, BMP2K, C1QA, C1QB, C1QC, C3AR1, C5AR1, CCL3, CCL4, CCRL2, CD14, CD300A, CD300C, CD300LD, CD48, CD52, CD53, CD74, CD84, CD86, CD93, CFP, CLEC4A, CLEC4C, CLEC6A, CSF1R, CTSB, CTSC, CTSS, CXCL16, CYBA, CYBB, DAB2, DHRS3, EFHD2, EHD4, EVI2A, F13A1, FCER1G, FCGR2B, FCGR2C, FLI1, FTH1, FTL, FYB1, GAS6, GM2A, GMFG, HLA-DMA, HLA-DQB1, HPGDS, ID2, IGF1, ITM2B, LAPTM5, LCP1, LGMN, LST1, LY86, LYZ, MAF, MAFB, MILR1, MPEG1, MRC1, MS4A4A, MS4A6E, MS4A7, MTSS1, NRROS, PIM1, PLA2G7, PLEK, PSMB9, PTAFR, PTPN18, PTPN6, PTPRC, RAC2, RAP2B, RASGEF1B, RBM47, RGS1, RGS2, SELENOP, SIRPA, SLFN12, SNX2, SNX5, STAB1, TF, TMSB4X, TREM2, TYROBP, UCP2, UNC93B1

Column: 41467_2026_76814_MOESM4_ESM.xlsx-TREM2_macrophage_gene_signa-Unnamed_16
Genes (454): ABCG1, ABHD5, ABRACL, ACER3, ACOT2, ACOT7, ACP5, ACSL1, ACTB, ADAM17, ADAMTSL4, AGRP, AIF1, AKIRIN2, AKR1A1, AKR1B1, ALCAM, ALDH2, ALDOA, ALOX5, ALOX5AP, AMIGO2, ANPEP, ANXA1, ANXA2, ANXA5, AP2S1, APEX1, APIP, APOC1, APOE, AREG, ARHGAP10, ARHGAP18, ARL4A, ARL6IP1, ARPC1B, ARPC3, ARPC5, ARRB2, ARRDC4, ASAH1, ATOX1, ATP1B3, ATP6AP1, ATP6AP2, ATP6V0B, ATP6V0C, ATP6V0D1, ATP6V0E1, ATP6V1B2, ATP6V1F, AVPI1, AZI2, B2M, B3GNT5, BAX, BCAP31, BCL2A1, BHLHE41, BLOC1S2, BLVRA, BRI3, BTF3L4, C1QA, C1QB, C1QC, C3AR1, C5AR1, CAP1, CAPG, CCDC88A, CCL18, CCL20, CCL3, CD14, CD163, CD164, CD300LF, CD302, CD33, CD37, CD44, CD52, CD53, CD74, CD81, CD83, CD86, CD9, CEBPB, CES1, CFD, CH25H, CHCHD10, CITED2, CLEC12A, CLEC7A, CLIC1, CLIP4, CNPY3, COLGALT1, COMT, CORO1C, CPVL, CREG1, CRIP1, CRTAP, CSF1R, CSF2RA, CST3, CSTA, CSTB, CTBS, CTNNB1, CTSA, CTSB, CTSC, CTSD, CTSS, CTSZ, CXCL16, CXCL5, CXCR4, CYBA, CYBB, CYP27A1, DAB2, DBNDD2, DDAH2, DECR1, DENND4C, DNASE2, DOCK11, DOCK8, DOK2, DPEP2, EGR2, EIF4A3, EIF4EBP1, EML4, EMP3, ETHE1, EVI2B, FABP3, FABP4, FABP5, FAM89A, FBP1, FCER1G, FCGR1A, FCGR2A, FCGR2B, FCGR3A, FDX1, FERMT3, FFAR4, FGR, FLNA, FMNL2, FN1, FOS, FPR1, FPR2, FPR3, FRMD4A, FTH1, FTL, FUOM, GAA, GABARAP, GBGT1, GCA, GCHFR, GK, GLDN, GLIPR2, GLRX, GLUL, GM2A, GMFG, GNG10, GNPTG, GPCPD1, GPD1, GPI, GPNMB, GPR137B, GPR183, GPRIN3, GPX1, GPX4, GRB2, GRINA, GRN, GSTO1, GYPC, HAVCR2, HBEGF, HCAR2, HCK, HCLS1, HEXA, HEXB, HLA-DMA, HLA-DMB, HLA-DQB1, HLA-DRA, HLA-DRB1, HLA-DRB5, HMOX1, HNMT, HPGD, IDH1, IER3, IER5, IFI30, IFNGR2, IGSF6, IL18, IL1B, IL1RN, INHBA, IRF8, IRS2, ITGAX, ITGB2, ITM2B, KCNAB2, KLF4, KMO, KYNU, LACTB, LAMP1, LAMTOR1, LAMTOR2, LAPTM5, LGALS1, LGALS3, LGALS3BP, LGALS9, LILRB3, LIPA, LITAF, LMNA, LPXN, LRP1, LRPAP1, LRRFIP1, LST1, LTA4H, LY86, LY96, LYAR, LYZ, M6PR, MAFB, MANBA, MARCO, MCEMP1, MCL1, MCOLN1, MDH1, MFSD1, MGAT1, MGST3, MIS18BP1, MME, MNDA, MOB3B, MPHOSPH6, MPP1, MRC1, MS4A4A, MS4A6A, MS4A7, MSR1, MT-CO1, MT-CO2, MT-ND2, MYADM, MYDGF, NCEH1, NCF2, NCF4, NDUFB5, NME2, NOP10, NPL, NUCB1, NUPR1, OASL, OAZ1, OLR1, OPN3, OSCAR, OSTF1, P2RX4, PABPC4, PAG1, PARVG, PCOLCE2, PDE4DIP, PDK4, PEPD, PFDN5, PFN1, PGD, PGK1, PHACTR1, PHLDA1, PHLDA3, PKM, PLAUR, PLBD1, PLD3, PLIN2, PLSCR1, PLXDC2, PMP22, PNPLA6, POLD4, POMP, PPARG, PPIA, PPT1, PRDX1, PSAP, PSMA6, PSMA7, PTAFR, PTPN6, PYCARD, RAB13, RAB20, RAB31, RABGGTB, RAC1, RASGEF1B, RBP4, RBPJ, REEP5, RENBP, RETN, RGCC, RGS10, RGS19, RHEB, RHOG, RMDN3, RNASE6, RNASEK, RNASET2, RND3, RNF13, RNF130, RNF149, RNH1, RPS13, RPS27L, S100A10, S100A11, S100A4, S100A6, SAMHD1, SCCPDH, SDCBP, SEC11A, SERPINA1, SERPING1, SFT2D1, SH3BGRL, SH3BGRL3, SH3PXD2B, SIRPA, SLAMF8, SLC11A1, SLC15A3, SLC16A3, SLC1A3, SLC31A2, SLC35E3, SLC7A7, SLC8A1, SLCO2B1, SMCO4, SMS, SNTB1, SNX10, SNX2, SNX3, SOAT1, SPG21, SPI1, SPN, SSR3, STAC, STXBP2, SYK, SYNGR2, TAGLN2, TALDO1, TBXAS1, TCF7L2, TCIRG1, TFEC, TFRC, TGFB1, TGFBI, THBS1, THEMIS2, TIMP2, TKT, TLR4, TM6SF1, TMED10, TMED5, TMEM14C, TMSB10, TMSB4X, TNFAIP2, TNFSF13, TPP1, TREM1, TREM2, TRPV2, TSPO, TUBB, TWF2, TXN, TXNIP, TYROBP, UBASH3B, UBB, UBE2D1, UBE2E2, UBE2L6, UPP1, UQCRH, VAMP8, VASP, VAT1, VCAN, VDAC1, VDAC2, VIM, VPS29, VSIG4, YBX1, YWHAH, ZEB2, ZFAND5, ZNF706, ZYX

Column: 41467_2026_76814_MOESM4_ESM.xlsx-TREM2_macrophage_gene_signa-Unnamed_17
Genes (354): A2M, ABCG1, ABHD5, ABL2, ACOT2, ACP5, ACTN1, ADAM17, ADAMTSL4, AGPAT2, AGRP, AKR1A1, AKR1B1, ALCAM, ALDH1A1, ALDH2, ALDOA, ALOX5, ALOX5AP, ANPEP, ANXA1, ANXA2, ANXA4, ANXA5, AP2S1, APIP, APLP2, APOC1, APOE, AQP3, ARHGAP10, ARHGAP18, ARL4A, ARRDC4, ASAH1, ATOX1, ATP6AP1, ATP6AP2, ATP6V0B, ATP6V0C, ATP6V0D1, ATP6V0E1, ATP6V1B2, ATP6V1F, AVPI1, B3GNT5, BCAP31, BCL2A1, BHLHE41, BLVRA, BLVRB, BRI3, C1QA, C1QB, C1QC, C3AR1, CAPG, CAPZA2, CAT, CCDC88A, CCL18, CCL2, CCL20, CCL24, CD14, CD151, CD163, CD164, CD52, CD59, CD74, CD81, CD9, CEBPB, CES1, CFD, CHCHD10, CITED2, CLTA, COLEC12, COLGALT1, COMT, CORO1C, CPM, CREG1, CRIP1, CST3, CSTB, CTNNB1, CTSA, CTSB, CTSC, CTSD, CTSH, CTSS, CTSZ, CXCL16, CXCL5, CYBB, CYP27A1, CYSTM1, DAB2, DBI, DBNDD2, DNASE2, DYNLL1, EIF4EBP1, EML4, EMP1, ENG, FABP3, FABP4, FABP5, FBP1, FCER1G, FCGR1A, FCGR2A, FDX1, FHL1, FN1, FOLR2, FPR2, FPR3, FTH1, FTL, FUOM, GAA, GCA, GCHFR, GLDN, GLIPR2, GLRX, GLUL, GM2A, GNG10, GNPTG, GPCPD1, GPD1, GPNMB, GPX1, GPX3, GPX4, GRINA, GRN, GSN, GSTO1, HBEGF, HEXA, HEXB, HLA-DMA, HLA-DMB, HLA-DQB1, HLA-DRA, HLA-DRB1, HLA-DRB5, HMOX1, HNMT, HPGD, HSD3B7, HSPB1, ID3, IDH1, IER3, IFI30, IGFBP2, IGSF6, IL1RN, INHBA, ITM2B, KCNMA1, KLF4, LAMP1, LAMTOR1, LAMTOR2, LAPTM5, LEPROT, LGALS1, LGALS3, LGALS3BP, LGALS9, LGMN, LHFPL2, LILRB4, LIPA, LMNA, LRP1, LRPAP1, LTA4H, LY6E, LY96, LYZ, MAFB, MARCO, MCEMP1, MCOLN1, MDH1, MFSD1, MGAT1, MGST1, MGST3, MITF, MME, MPP1, MRC1, MS4A4A, MS4A7, MSR1, MT-CO2, MT-ND2, MT-ND4, MT1X, MYDGF, NCEH1, NCF2, NDUFB2, NMB, NME2, NOP10, NPC2, NR1H3, NRP1, NUCB1, NUPR1, OAZ1, OLR1, OPN3, OSCAR, P2RX4, PAPSS1, PCOLCE2, PDE4DIP, PDK4, PDLIM1, PDXK, PEPD, PGD, PHLDA1, PHLDA3, PLA2G7, PLBD1, PLD3, PLIN2, PLTP, PLXDC2, PMP22, PNPLA6, POMP, POR, PPARG, PPDPF, PPIC, PPT1, PRDX1, PSAP, PSMA6, PSMA7, PTAFR, PTPMT1, PYCARD, QSOX1, RAB13, RAB31, RAC1, RASGEF1B, RBM47, RBP4, REEP5, RENBP, RETN, RGCC, RHBDD2, RHEB, RHOB, RMDN3, RNASE1, RNASEK, RND3, RNF13, RNF130, RNH1, RPS27L, RTN4, S100A10, S100A11, S100A13, S100A4, S100A6, SCARB2, SCCPDH, SCD, SCPEP1, SDC2, SDCBP, SERPINA1, SERPING1, SGK1, SH3BGRL, SIRPA, SLAMF8, SLC11A1, SLC15A3, SLC16A3, SLC1A3, SLC31A1, SLC31A2, SLC7A7, SLCO2B1, SMCO4, SNX10, SNX2, SOAT1, SORT1, SPG21, SPI1, SPNS1, SPP1, STAC, STXBP2, SYNGR2, TAGLN2, TCF7L2, TFEC, TFRC, TGFBI, TGM2, THBD, TIMP2, TMBIM4, TMED10, TMED5, TMEM14C, TMSB4X, TNFSF13, TNS3, TPP1, TREM1, TREM2, TRPV2, TSPO, TUBA1C, TXN, TXNDC17, TYROBP, UBB, UPP1, VAMP8, VAT1, VDAC1, VIM, VMO1, VSIG4, YBX1, YWHAH, ZNF706

Column: 41467_2026_76814_MOESM4_ESM.xlsx-TREM2_macrophage_gene_signa-Unnamed_18
Genes (109): ABHD12, AKR1B1, AKR1B10, ANXA5, APOE, APRT, ATF3, ATP6V0D2, BASP1, BCL2A1, BRI3, C1QA, C1QB, C1QC, C3AR1, C5AR1, CADM1, CALM2, CAMK1, CCL3, CCL4, CCRL2, CD14, CD300A, CD36, CD83, CD84, CD93, CLEC12A, CLEC4C, CNDP2, CSTB, CTSB, CTSD, CTSS, DPEP2, DUSP1, DUSP2, EMP1, EVL, FABP4, FCGR2C, FOS, FTH1, FTL, FYB1, GADD45B, GDF15, GLIPR1, GLTP, GLUL, H3-5, HEXA, HEXB, HILPDA, HPCAL1, HPRT1, IFRD1, IGF1, ITGB5, ITM2B, JUNB, KLF6, LAT2, LGALS1, LGALS3, LGMN, LIPA, LMNA, LYZ, MAFB, METRNL, MPEG1, MPP1, MS4A7, NCEH1, NFKBIA, ODC1, P2RX4, P2RY6, PHLDA1, PIANP, PLIN2, PLK2, PMP22, PSMB6, RAB20, RASGEF1B, RGS1, RGS10, RHOC, RTN4, SDC4, SDCBP, SIRPA, SLC6A6, SLFN12, SNX5, STMP1, SYNGR1, TF, TMEM37, TNF, TNFAIP2, TNFAIP3, TNFSF9, TPD52, TREM2, WWP1

Column: 41467_2026_76814_MOESM4_ESM.xlsx-TREM2_macrophage_gene_signa-Unnamed_19
Genes (308): ABHD12, ACP5, ACTG1, ACTN1, ADAM8, ADSS1, AHNAK2, AHSA1, AKR1A1, AKR1B1, AKR1B10, ALAS1, ALDH3B1, ALDOA, ALG5, ANPEP, ANXA1, ANXA2, ANXA3, ANXA4, ANXA5, ANXA7, AP1S1, AP2M1, AP3S1, APH1B, APLP2, APOBEC1, APRT, ARHGAP25, ARHGDIA, ARL11, ARL2, ARPC1B, ARPC5, ATP5IF1, ATP6AP1, ATP6V0A1, ATP6V0B, ATP6V0C, ATP6V0D1, ATP6V0D2, ATP6V0E1, ATP6V1A, ATP6V1B2, ATP6V1C1, ATP6V1E1, ATP6V1F, ATP6V1G1, BBLN, BCAP31, BLNK, BLVRA, C11orf58, C18orf32, C1QB, C1QC, C3AR1, CADM1, CALM2, CALR, CAPG, CAPNS1, CAPZB, CCL23, CD151, CD200R1, CD300A, CD300LB, CD36, CD72, CD84, CD9, CERS2, CFL1, CKB, CLEC12A, CLIC1, CLTA, CMBL, CMPK1, CMTM3, CNDP2, COMMD1, CORO1B, CORO1C, COTL1, CPE, CREG1, CSF2RA, CSTB, CTSA, CTSB, CTSD, CTSK, CTSS, CTSZ, CYB5R3, CYBA, CYTH4, DAGLB, DAP, DBI, DCTN3, DEGS1, DHRS3, DNASE2, DNMT3A, DPEP2, DTNBP1, DYNLRB1, DYNLT3, ECHS1, EHD4, EIF4A1, EIF5A, ELOVL1, EMC4, EMC7, EMP3, ESD, EVL, F7, FABP4, FABP5, FAM20C, FCGR2C, FKBP1A, FOLR2, FTH1, FTL, FUCA1, GABARAP, GAPDH, GLIPR1, GLTP, GNAS, GNG2, GOLGA7, GPNMB, GPR137B, GPX1, GPX4, GRN, GUSB, GYG1, HADHA, HEBP1, HEXA, HEXB, HMGN1, HMOX2, HPGDS, HSBP1, HSD17B12, IGF1, IGSF6, IL10RB, IL11RA, IL7R, ITGAX, ITGB2, ITM2B, KCNN4, KGD4, LAMP1, LAMTOR1, LAT2, LCP1, LDHA, LEPROT, LGALS1, LGALS3, LGMN, LIPA, LMNA, LPXN, MATK, MDH1, MFGE8, MFSD12, MGST3, MLF2, MMP12, MPC1, MPDU1, MPP1, MRPL17, MS4A6E, MS4A7, MYO1E, MYO1F, NAA20, NAA50, NAGK, NAPA, NCEH1, NDUFB8, NME1, NPC2, OSTF1, P2RX4, P2RY6, PEPD, PFN1, PGAM1, PGD, PGRMC1, PIANP, PKIB, PKM, PLD3, PLIN2, PLK2, PLP2, PMP22, POLD4, PON3, POR, PPIA, PPP1CA, PPP1R14B, PRDX1, PRDX2, PSAP, PSMB5, PSMB6, PSMC2, PSMD1, PSMD8, QPCT, RAB11A, RAB3IL1, RAB5C, RAB7A, RASA1, RCBTB2, RENBP, RGS1, RHOC, RNF128, RNH1, RTN4, SCP2, SDCBP, SDHB, SDHC, SERPINB6, SH3BGRL3, SLC11A1, SLC25A5, SLC27A1, SLC37A2, SLC48A1, SLC66A3, SMDT1, SMIM30, SNAPIN, SNX3, SNX5, SPCS1, SPI1, SPP1, SPSB2, SPTSSA, SSU72, STMP1, SYNGR1, TALDO1, TBXAS1, TCIRG1, TEX264, TIPE2, TMED10, TMED9, TMEM106A, TMEM165, TMEM37, TNFSF12, TPD52, TPI1, TPM1, TPP1, TRAPPC6B, TREM2, TRIAP1, TSC22D1, TSG101, TSPAN17, TSPAN3, TSPAN4, TUBB, TUBB2A, TXN, TXNDC17, TYROBP, UAP1L1, UBE2L3, UBE2M, UQCRC1, VAT1, VDAC2, VIM, VPS29, WDR1, YWHAE, YWHAH, ZRANB3

Column: 41467_2026_76814_MOESM4_ESM.xlsx-TREM2_macrophage_gene_signa-Unnamed_20
Genes (278): A2M, ABCA1, ABHD12, ABL2, ACP5, ADAP2, ADAR, ADORA3, AKR1A1, AKR1B1, ANXA2, AP1B1, AP2A2, APOC1, APOE, ARHGAP18, ARL4C, ASAH1, ATF3, ATOX1, ATP1B1, AXL, B2M, BEX3, BLVRA, BLVRB, BST2, BTG2, C1QA, C1QB, C1QC, C2, C3AR1, CALM2, CALM3, CALR, CAPG, CCL2, CCL3, CCL4, CCL4L2, CD14, CD163, CD4, CD59, CD74, CD81, CD83, CD84, CD9, CEBPA, CLTA, COXFA4, CPM, CPVL, CREG1, CSF1R, CTSA, CTSB, CTSC, CTSD, CTSH, CTSZ, CYFIP1, DAB2, DBI, DNASE2, DNPH1, DPP7, DRAM2, DUSP1, DUSP2, DYNLL1, EGR1, EIF2AK2, EPB41L2, EPSTI1, F13A1, FABP5, FCGR1A, FCGR2A, FCGR3A, FEZ2, FMNL2, FOLR2, FOS, FOSB, FPR3, FRMD4B, FTL, FUCA1, FYB1, GADD45B, GADD45G, GAL3ST4, GALM, GAS6, GIMAP4, GLA, GLUL, GM2A, GNB4, GOLIM4, GPNMB, GPR183, GRN, GSN, GYPC, HES1, HEXA, HEXB, HLA-A, HLA-B, HLA-C, HLA-DMA, HLA-DMB, HLA-DOA, HLA-DQB1, HLA-DRA, HLA-DRB1, HLA-DRB5, HLA-E, HNMT, HSP90AB1, HSP90B1, HSPA1A, HSPA8, ICAM1, IDH1, IER2, IER3, IFI16, IFI35, IFI44, IFI44L, IFIT1, IFIT2, IFIT3, IFITM1, IFITM3, IGSF6, IL18, IL1RN, IL4I1, IQGAP2, ISG15, ISG20, ITM2B, ITSN1, JUN, JUNB, KCNMA1, KCTD12, KLF2, KLF6, LAMP1, LAP3, LGALS3BP, LGALS9, LGMN, LILRB4, LIPA, LMNA, LPAR6, LY6E, LY96, MAF, MARCKS, MERTK, MFSD1, MGST3, MMP14, MRC1, MRPS18C, MS4A4A, MS4A6A, MS4A7, MSR1, MX1, MX2, NAGK, NDUFC2, NFKBIA, NMI, NPL, NR4A2, NR4A3, NRP1, NRP2, NT5C3A, OAS1, OAS2, PARP14, PARP9, PDIA3, PDIA6, PEBP1, PLA2G7, PLAU, PLD3, PLEK, PLTP, PLXND1, PPIB, PPP1R15A, PRDM1, PRDX1, PRMT9, PSAP, PSMA4, PSMB9, PSME2, RABGAP1L, RAP2B, RASGEF1B, RASSF4, RB1, RGS1, RGS10, RNASE1, RNASE6, RNF213, RPN2, RPS27L, SAMD9L, SAMHD1, SCARB2, SDC3, SDS, SELENOP, SERPINF1, SERPING1, SIGLEC1, SLC1A3, SLC40A1, SLCO2B1, SMIM30, SNX2, SNX6, SOD1, SP110, SPATS2L, SPRED1, SSB, STAB1, STAT1, STMN1, SYNGR2, TFDP2, TFEC, TGFBI, TIMP2, TMBIM6, TMED9, TMEM123, TMEM176A, TMEM176B, TNF, TNFAIP2, TNFAIP3, TNFSF10, TNFSF13B, TREM2, TSPAN4, TTYH3, TUBA1B, TXN, UBB, UBC, UBE2L6, UNC93B1, UQCR10, VAMP5, VAMP8, VSIG4, XAF1, ZFHX3, ZFP36
